Gene lists read by software from the paper's tables and supplementary files (Rummagene). Names were converted to human gene symbols, whatever the organism studied; row order is not kept.

Genes (877): ABCC4, ABCD3, ABHD10, ABHD13, ABITRAM, ACBD6, ACE2, ACER2, ACLY, ACTN1, ACVR1, ADAM12, ADAM23, ADO, ADRB2, AFAP1, AGL, AGPS, AHCYL2, AKAP12, AKR1B1, ALCAM, ALDH1A3, ALDH3A1, AMIGO2, AMMECR1L, ANKMY1, ANKRA2, ANXA1, ANXA2, ANXA3, AP3S1, AQP3, AREG, ARF1, ARF4, ARHGAP29, ARHGAP5, ARL4A, ARL4C, ARL8B, ARNT, ARPP19, ARRDC4, ARSJ, ASAH1, ASB6, ATAD1, ATF4, ATF6, ATP1B1, ATP5F1A, ATP5F1B, ATP5MC2, ATP5PD, ATP5PO, ATP6V0B, ATP6V1E1, ATP6V1G1, ATP7A, AURKAIP1, B4GALT1, B4GALT2, BCAS2, BCL2A1, BCL3, BIRC3, BLOC1S6, BMP2, BMP4, BMPR1B, BMS1, BPGM, BTBD9, BTG1, BTG3, C11orf98, C14orf119, C18orf32, C1QTNF1, C1R, C1orf74, C3, C5orf63, CAMLG, CAPN7, CARMIL1, CASD1, CBX3, CCDC14, CCDC34, CCDC47, CCDC6, CCDC86, CCDC9B, CCL20, CCN1, CCN2, CCND2, CCND3, CCNJ, CCT3, CCT5, CCT7, CCT8, CD109, CD164, CD99, CDA, CDAN1, CDC34, CDC37, CDC37L1, CDC42EP2, CDC42EP3, CDC42SE1, CDCP1, CDK1, CDK5RAP1, CDKN2C, CEACAM19, CEBPB, CEP126, CEP290, CEP68, CERS6, CERT1, CFAP418, CFL1, CHCHD4, CHD3, CHMP2A, CHMP4B, CHN1, CIAO1, CIAO2B, CISD1, CISD2, CKAP2, CLCA2, CLDN1, CLTB, CLU, CMBL, CMPK1, CMTM6, CNIH1, CNIH4, CNNM4, COA4, COL8A1, COLGALT1, COMMD6, COPG1, COPS4, CORO2A, COTL1, COX17, COX19, COX4I1, COX7A2, COXFA4L3, CPA4, CPT1A, CREB1, CREG1, CRY1, CS, CSGALNACT1, CSRNP1, CSRP1, CSTA, CSTB, CTPS1, CTSH, CXCL1, CXCL16, CXCL2, CXCL3, CXCL5, CXCL8, CYB5B, CYB5R1, CYP4F3, DAPK1, DAZAP1, DBNDD1, DBNDD2, DCAF7, DDB2, DDX27, DDX28, DEDD2, DEK, DESI2, DHX37, DIP2B, DIS3L, DLGAP5, DNAJB4, DNAJC18, DRAM1, DSG2, DSG3, DST, DTD2, DTX2, DUSP1, DUSP10, DUSP4, DUSP5, DYNC1I2, DYNLL1, DYNLT3, DZIP3, EBNA1BP2, EBP, ECHS1, ECM1, EDN1, EEF1B2, EFCAB7, EFHD2, EFNA1, EFNB1, EHD1, EI24, EIF3I, EIF3L, EIF4A1, EIF4EBP2, EIF4G1, EIF6, ELOA, ELOF1, ELOVL1, EMD, EML1, ENDOD1, EPHA2, EPM2AIP1, EPS8, EREG, ERGIC2, ERMP1, ERN1, ERRFI1, ETS1, ETV3, ETV4, EXOC6, EXOSC1, EZR, F2R, FAM133B, FAM167A, FAM171B, FAM20C, FASTKD3, FAT2, FAT4, FBXO34, FBXW10B, FCF1, FDPS, FHDC1, FHL2, FIGN, FKBP5, FLCN, FLII, FLNB, FNDC3B, FNIP1, FOSL1, FOXO1, FSBP, FTL, FTO, FXYD5, FYB1, G0S2, GAA, GABARAP, GALE, GALNT1, GALNT18, GAPVD1, GART, GAS6, GCLC, GCNT4, GEMIN7, GFM2, GIGYF1, GJB2, GJB3, GLA, GLRX, GNA12, GNA13, GNAS, GNE, GOPC, GOT2, GPC6, GPNMB, GPR153, GPR176, GRAMD1B, GSK3A, GTF3C3, GULP1, GXYLT1, H3-3B, HARS1, HAS3, HAX1, HBEGF, HCAR2, HDAC3, HDGF, HECTD2, HEXIM2, HIP1, HMGN2, HNRNPA3, HNRNPAB, HPF1, HSP90AB1, HSPA8, HSPB1, ICAM1, IDH3B, IDI1, IFI6, IFNGR1, IFT74, IGFBP6, IGSF8, IKBKE, IL1A, IL1B, IL1RN, IL20RB, IL32, INHBA, INPP5F, INSIG1, IPO7, IRAK2, IRF2BPL, IRF6, IRF9, IRGQ, ISG20L2, ITGB1, ITPR3, JADE1, JAG1, JPT1, KCTD11, KCTD12, KGD4, KIAA1191, KIF20B, KIRREL1, KLF6, KLF9, KLHL20, KLHL42, KLHL5, KLK10, KPNA5, KRT15, KRT16, KRT17, KRT18, KRT4, KRT5, KYNU, LAMTOR2, LBHD1, LCA5, LCN2, LCORL, LDLRAD3, LETMD1, LGALS9, LIF, LIMCH1, LMNA, LPAR1, LPXN, LRRC59, LSM4, LYPD3, LYPLAL1, MAF, MAF1, MAFF, MANBA, MANF, MAP2K6, MAP3K20, MAP3K8, MAP4K4, MAP7D2, MAPK13, MARCKSL1, MCOLN3, MCTS1, MED6, MEGF9, MFAP3L, MGA, MICU2, MIMS2, MIX23, MLLT11, MMGT1, MORN2, MRFAP1, MRPL12, MRPL14, MRPL18, MRPL32, MRPL39, MRPL46, MRPS21, MRPS7, MRPS9, MSN, MTHFD2L, MTIF2, MTMR10, MTPN, MTREX, MTSS1, MTX3, MX1, MYC, MYDGF, MYL12A, MYL12B, MYL6, MYLIP, MYO1B, N4BP3, NAMPT, NAP1L1, NCOA7, NCR3LG1, NDUFB8, NECAP2, NEDD4, NEDD9, NFE2L2, NFIL3, NFKB2, NFKBIA, NFKBIZ, NHP2, NID1, NIP7, NIPAL4, NLK, NLRP1, NMNAT3, NOL8, NOP10, NOP14, NOP56, NOSIP, NR1D2, NRCAM, NRDE2, NSUN2, NTMT1, NUCKS1, NUCLEOLIN, NUDC, NUP155, OAF, OAS3, OAT, OBI1, OLFML2A, ORAI3, OTUD3, P2RY2, PA2G4, PACC1, PALMD, PARK7, PARP15, PATL1, PATZ1, PCBP1, PCBP2, PCMTD1, PCMTD2, PCNA, PDCD4, PDCL3, PDGFB, PDGFD, PDIA3, PDIA4, PDK4, PDZK1IP1, PEDS1, PER3, PFDN2, PFDN6, PFN1, PGM2, PGRMC2, PHC2, PHC3, PHIP, PHLDA1, PIGA, PIK3C2B, PIM3, PIP4K2C, PJA2, PKM, PKP1, PLAAT4, PLAGL2, PLAT, PLAU, PLEKHA3, PLEKHA5, PLK3, PMAIP1, PNMA1, PODXL, POLK, PPCS, PPDPF, PPHLN1, PPIB, PPIF, PPM1A, PPM1G, PPP1CC, PPP1R14B, PPP1R15A, PPP1R18, PPP1R3C, PPP2R1A, PPP4R3B, PQBP1, PRAG1, PRCP, PRDM1, PRELID1, PRELID2, PRKAB2, PRMT1, PRNP, PROCR, PROS1, PRR15, PRSS23, PSAP, PSEN1, PSENEN, PSMA4, PSMA7, PSMB6, PSMB7, PSMC4, PSMD14, PSMD3, PSMD7, PSMD8, PTAFR, PTGES, PTGS2, PTHLH, PTMA, PTPRS, PTRH2, PUM2, PUS7, PYURF, QPCT, RAB11FIP1, RAB15, RAB24, RAB2B, RAB6A, RAF1, RAN, RAP1B, RBFA, RBM26, RBM41, RDH11, RELB, RELT, RESF1, RGP1, RHCG, RHOB, RHOC, RHOF, RHOV, RILPL2, RMND5A, RNASEH2B, RND1, RNF11, RNF122, RNF139, RO60, RPF1, RPL10, RPL11, RPL17, RPL22, RPL24, RPL27A, RPL35, RPL36, RPL36A, RPL36AL, RPL37, RPL5, RPL8, RPL9, RPLP1, RPLP2, RPS10-NUDT3, RPS11, RPS12, RPS14, RPS15A, RPS18, RPS20, RPS8, RRM2B, RRP1, RRP12, RRP9, RSRP1, RTCB, RWDD1, S100A6, S100A9, S100P, SAA1, SAA2, SACK1A, SACK1G, SAMD4A, SAP18, SARS1, SAT1, SCAP, SCD5, SCOC, SCP2, SDC4, SEC11A, SEC13, SEC24C, SELENOT, SEMA3B, SERF2, SERINC1, SERINC3, SERINC5, SERPINA3, SERPINB1, SERPINB2, SERPINB6, SESN3, SGPP2, SGTA, SH3BGRL3, SH3KBP1, SHB, SHISA5, SIGMAR1, SLC16A4, SLC25A13, SLC25A3, SLC25A37, SLC26A2, SLC30A1, SLC35D1, SLC35F5, SLC40A1, SLC6A14, SLC7A1, SLC7A11, SLF2, SLITRK6, SLPI, SLX9, SMAD3, SMC3, SMG5, SMIM10L1, SMIM12, SNAPC3, SNRNP70, SNRPA, SNRPF, SOCS3, SP3, SPAG7, SPATA13, SPRED1, SPRY4, SPTBN1, SQLE, SQSTM1, SRI, SRP14, SRPRA, SRSF7, SSR2, SSX2IP, ST3GAL5, STAT5A, STC1, STK25, STON2, STRBP, STT3B, SULT2B1, SUSD6, SYNJ2BP, SYNPO, SYNPO2, TADA2B, TAF1A, TAGLN2, TANGO2, TARBP1, TBC1D8, TBC1D8B, TCIM, TENT5A, TFCP2L1, TFE3, TFPI, TFPI2, TGFA, TGFBR2, THBD, THSD1, THSD7A, TICAM1, TIMP3, TLCD3A, TMBIM6, TMEM147, TMEM51, TMEM60, TMEM68, TMX2, TNFAIP1, TNFAIP2, TNFAIP3, TNFRSF10A, TNFRSF10B, TNFSF15, TNIP1, TNIP2, TNKS2, TP53INP1, TP53RK, TPD52L2, TRAF3, TRAM1, TRAPPC1, TRAPPC3, TRERF1, TRIAP1, TRIB1, TRIM16, TRIM23, TRIM47, TRIML2, TRIP10, TRPM7, TSC22D1, TSC22D3, TSEN15, TSFM, TTC9, TUBA1A, TUBA1B, TUBA1C, TUBA4A, TUBB, TUBB2A, TUBB2B, TUBB3, TUBB4B, TUBB6, TUBG1, TYMP, U2SURP, UBA1, UBB, UBE2A, UBE2B, UBE2D3, UBE2G1, UBL5, UBLCP1, UBQLN1, UFL1, UHMK1, UNK, UPF3B, UPP1, UQCC2, UQCR11, UQCRB, UQCRQ, USP1, USP47, USP9X, VAMP7, VDAC1, VDR, VEGFA, VEGFC, VIM, VPS45, WASF2, WDR55, WHAMM, WTAP, XIAP, XPA, XPO1, YBX1, YKT6, YME1L1, YPEL2, YRDC, YTHDF2, YWHAG, YWHAH, ZBED11, ZC3H12A, ZC3H12C, ZCCHC10, ZCRB1, ZFAND2A, ZFR, ZNF169, ZNF17, ZNF189, ZNF277, ZNF322, ZNF362, ZNF37A, ZNF436, ZNF473, ZNF546, ZNF566, ZNF57, ZNF584, ZNF622, ZP3, ZRANB1, ZSWIM4
Column: mmc2.xlsx-NHBE-Unnamed_0

Genes (882): ABCC4, ABCD3, ABHD10, ABHD13, ABITRAM, ACBD6, ACE2, ACER2, ACLY, ACTN1, ACVR1, ADAM12, ADAM23, ADO, ADRB2, AFAP1, AGL, AGPS, AHCYL2, AKAP12, AKR1B1, ALCAM, ALDH1A3, ALDH3A1, AMIGO2, AMMECR1L, ANKMY1, ANKRA2, ANXA1, ANXA2, ANXA3, AP3S1, AQP3, AREG, ARF1, ARF4, ARHGAP29, ARHGAP5, ARL4A, ARL4C, ARL8B, ARNT, ARPP19, ARRDC4, ARSJ, ASAH1, ASB6, ATAD1, ATF4, ATF6, ATP1B1, ATP5F1A, ATP5F1B, ATP5MC2, ATP5PD, ATP5PO, ATP6V0B, ATP6V1E1, ATP6V1G1, ATP7A, AURKAIP1, B4GALT1, B4GALT2, BCAS2, BCL2A1, BCL3, BIRC3, BLOC1S6, BMP2, BMP4, BMPR1B, BMS1, BPGM, BTBD9, BTG1, BTG3, C11orf98, C14orf119, C18orf32, C1QTNF1, C1R, C1orf74, C3, C5orf63, CAMLG, CAPN7, CARMIL1, CASD1, CBX3, CCDC14, CCDC34, CCDC47, CCDC6, CCDC86, CCDC9B, CCL20, CCN1, CCN2, CCND2, CCND3, CCNJ, CCT3, CCT5, CCT7, CCT8, CD109, CD164, CD99, CDA, CDAN1, CDC34, CDC37, CDC37L1, CDC42EP2, CDC42EP3, CDC42SE1, CDCP1, CDK1, CDK5RAP1, CDKN2C, CEACAM19, CEBPB, CEP126, CEP290, CEP68, CERS6, CERT1, CFAP418, CFL1, CHCHD4, CHD3, CHMP2A, CHMP4B, CHN1, CIAO1, CIAO2B, CISD1, CISD2, CKAP2, CLCA2, CLDN1, CLTB, CLU, CMBL, CMPK1, CMTM6, CNIH1, CNIH4, CNNM4, COA4, COL8A1, COLGALT1, COMMD6, COPG1, COPS4, CORO2A, COTL1, COX17, COX19, COX4I1, COX7A2, COXFA4L3, CPA4, CPT1A, CREB1, CREG1, CRY1, CS, CSGALNACT1, CSRNP1, CSRP1, CSTA, CSTB, CTPS1, CTSH, CXCL1, CXCL16, CXCL2, CXCL3, CXCL5, CXCL8, CYB5B, CYB5R1, CYP4F3, DAPK1, DAZAP1, DBNDD1, DBNDD2, DCAF7, DDB2, DDX27, DDX28, DEDD2, DEK, DESI2, DHX37, DIP2B, DIS3L, DLGAP5, DNAJB4, DNAJC18, DRAM1, DSG2, DSG3, DST, DTD2, DTX2, DUSP1, DUSP10, DUSP4, DUSP5, DYNC1I2, DYNLL1, DYNLT3, DZIP3, EBNA1BP2, EBP, ECHS1, ECM1, EDN1, EEF1B2, EFCAB7, EFHD2, EFNA1, EFNB1, EHD1, EI24, EIF3I, EIF3L, EIF4A1, EIF4EBP2, EIF4G1, EIF6, ELOA, ELOF1, ELOVL1, EMD, EML1, ENDOD1, EPHA2, EPM2AIP1, EPS8, EREG, ERGIC2, ERMP1, ERN1, ERRFI1, ETS1, ETV3, ETV4, EXOC6, EXOSC1, EZR, F2R, FAM133B, FAM167A, FAM171B, FAM20C, FASTKD3, FAT2, FAT4, FBXO34, FBXW10B, FCF1, FDPS, FHDC1, FHL2, FIGN, FKBP5, FLCN, FLII, FLNB, FNDC3B, FNIP1, FOSL1, FOXO1, FSBP, FTL, FTO, FXYD5, FYB1, G0S2, GAA, GABARAP, GALE, GALNT1, GALNT18, GAPVD1, GART, GAS6, GCLC, GCNT4, GEMIN7, GFM2, GGT1, GIGYF1, GJB2, GJB3, GLA, GLRX, GNA12, GNA13, GNAS, GNE, GOPC, GOT2, GPC6, GPNMB, GPR153, GPR176, GRAMD1B, GSK3A, GTF3C3, GULP1, GXYLT1, H3-3B, HARS1, HAS3, HAX1, HBEGF, HCAR2, HDAC3, HDGF, HECTD2, HEXIM2, HIP1, HMGN2, HNRNPA3, HNRNPAB, HPF1, HSP90AB1, HSPA8, HSPB1, ICAM1, IDH3B, IDI1, IFI6, IFNGR1, IFT74, IGFBP6, IGSF8, IKBKE, IL1A, IL1B, IL1RN, IL20RB, IL32, INHBA, INPP5F, INSIG1, IPO7, IRAK2, IRF2BPL, IRF6, IRF9, IRGQ, ISG20L2, ITGB1, ITPR3, JADE1, JAG1, JPT1, KCTD11, KCTD12, KGD4, KIAA1191, KIF20B, KIRREL1, KLF6, KLF9, KLHL20, KLHL42, KLHL5, KLK10, KPNA5, KRT15, KRT16, KRT17, KRT18, KRT4, KRT5, KYNU, LAMTOR2, LBHD1, LCA5, LCN2, LCORL, LDLRAD3, LETMD1, LGALS9, LIF, LIMCH1, LMNA, LPAR1, LPXN, LRRC59, LSM4, LYPD3, LYPLAL1, MAF, MAF1, MAFF, MANBA, MANF, MAP2K6, MAP3K20, MAP3K8, MAP4K4, MAP7D2, MAPK13, MARCKSL1, MCOLN3, MCTS1, MED6, MEGF9, MFAP3L, MGA, MICU2, MIMS2, MIX23, MLLT11, MMGT1, MORN2, MRFAP1, MRPL12, MRPL14, MRPL18, MRPL32, MRPL39, MRPL46, MRPS21, MRPS7, MRPS9, MSN, MT-CYB, MT-ND4, MT-ND4L, MTHFD2L, MTIF2, MTMR10, MTPN, MTREX, MTSS1, MTX3, MX1, MYC, MYDGF, MYL12A, MYL12B, MYL6, MYLIP, MYO1B, N4BP3, NAMPT, NAP1L1, NCOA7, NCR3LG1, NDUFB8, NECAP2, NEDD4, NEDD9, NFE2L2, NFIL3, NFKB2, NFKBIA, NFKBIZ, NHP2, NID1, NIP7, NIPAL4, NLK, NLRP1, NMNAT3, NOL8, NOP10, NOP14, NOP56, NOSIP, NR1D2, NRCAM, NRDE2, NSUN2, NTMT1, NUCKS1, NUCLEOLIN, NUDC, NUP155, OAF, OAS3, OAT, OBI1, OLFML2A, ORAI3, OTUD3, P2RY2, PA2G4, PACC1, PALMD, PARK7, PARP15, PATL1, PATZ1, PCBP1, PCBP2, PCMTD1, PCMTD2, PCNA, PDCD4, PDCL3, PDGFB, PDGFD, PDIA3, PDIA4, PDK4, PDZK1IP1, PEDS1, PER3, PFDN2, PFDN6, PFN1, PGM2, PGRMC2, PHC2, PHC3, PHIP, PHLDA1, PIGA, PIK3C2B, PIM3, PIP4K2C, PJA2, PKM, PKP1, PLAAT4, PLAGL2, PLAT, PLAU, PLEKHA3, PLEKHA5, PLK3, PMAIP1, PNMA1, PODXL, POLK, PPCS, PPDPF, PPHLN1, PPIB, PPIF, PPM1A, PPM1G, PPP1CC, PPP1R14B, PPP1R15A, PPP1R18, PPP1R3C, PPP2R1A, PPP4R3B, PQBP1, PRAG1, PRCP, PRDM1, PRELID1, PRELID2, PRKAB2, PRMT1, PRNP, PROCR, PROS1, PRR15, PRSS23, PSAP, PSEN1, PSENEN, PSMA4, PSMA7, PSMB6, PSMB7, PSMC4, PSMD14, PSMD3, PSMD7, PSMD8, PTAFR, PTGES, PTGS2, PTHLH, PTMA, PTPRS, PTRH2, PUM2, PUS7, PYURF, QPCT, RAB11FIP1, RAB15, RAB24, RAB2B, RAB6A, RAF1, RAN, RAP1B, RBFA, RBM26, RBM41, RDH11, RELB, RELT, RESF1, RGP1, RHCG, RHOB, RHOC, RHOF, RHOV, RILPL2, RMND5A, RNASEH2B, RND1, RNF11, RNF122, RNF139, RO60, RPF1, RPL10, RPL11, RPL17, RPL22, RPL24, RPL27A, RPL35, RPL36, RPL36A, RPL36AL, RPL37, RPL5, RPL8, RPL9, RPLP1, RPLP2, RPS10-NUDT3, RPS11, RPS12, RPS14, RPS15A, RPS18, RPS20, RPS8, RRM2B, RRP1, RRP12, RRP9, RSRP1, RTCB, RWDD1, S100A6, S100A9, S100P, SAA1, SAA2, SACK1A, SACK1G, SAMD4A, SAP18, SARS1, SAT1, SCAP, SCD5, SCOC, SCP2, SDC4, SEC11A, SEC13, SEC24C, SELENOT, SEMA3B, SERF2, SERINC1, SERINC3, SERINC5, SERPINA3, SERPINB1, SERPINB2, SERPINB6, SESN3, SGPP2, SGTA, SH3BGRL3, SH3KBP1, SHB, SHISA5, SIGMAR1, SLC16A4, SLC25A13, SLC25A3, SLC25A37, SLC26A2, SLC30A1, SLC35D1, SLC35F5, SLC40A1, SLC6A14, SLC7A1, SLC7A11, SLF2, SLITRK6, SLPI, SLX9, SMAD3, SMC3, SMG5, SMIM10L1, SMIM12, SNAPC3, SNRNP70, SNRPA, SNRPF, SOCS3, SOD2, SP3, SPAG7, SPATA13, SPRED1, SPRY4, SPTBN1, SQLE, SQSTM1, SRI, SRP14, SRPRA, SRSF7, SSR2, SSX2IP, ST3GAL5, STAT5A, STC1, STK25, STON2, STRBP, STT3B, SULT2B1, SUSD6, SYNJ2BP, SYNPO, SYNPO2, TADA2B, TAF1A, TAGLN2, TANGO2, TARBP1, TBC1D8, TBC1D8B, TCIM, TENT5A, TFCP2L1, TFE3, TFPI, TFPI2, TGFA, TGFBR2, THBD, THSD1, THSD7A, TICAM1, TIMP3, TLCD3A, TMBIM6, TMEM147, TMEM51, TMEM60, TMEM68, TMX2, TNFAIP1, TNFAIP2, TNFAIP3, TNFRSF10A, TNFRSF10B, TNFSF15, TNIP1, TNIP2, TNKS2, TP53INP1, TP53RK, TPD52L2, TRAF3, TRAM1, TRAPPC1, TRAPPC3, TRERF1, TRIAP1, TRIB1, TRIM16, TRIM23, TRIM47, TRIML2, TRIP10, TRPM7, TSC22D1, TSC22D3, TSEN15, TSFM, TTC9, TUBA1A, TUBA1B, TUBA1C, TUBA4A, TUBB, TUBB2A, TUBB2B, TUBB3, TUBB4B, TUBB6, TUBG1, TYMP, U2SURP, UBA1, UBB, UBE2A, UBE2B, UBE2D3, UBE2G1, UBL5, UBLCP1, UBQLN1, UFL1, UHMK1, UNK, UPF3B, UPP1, UQCC2, UQCR11, UQCRB, UQCRQ, USP1, USP47, USP9X, VAMP7, VDAC1, VDR, VEGFA, VEGFC, VIM, VPS45, WASF2, WDR55, WHAMM, WTAP, XIAP, XPA, XPO1, YBX1, YKT6, YME1L1, YPEL2, YRDC, YTHDF2, YWHAG, YWHAH, ZBED11, ZC3H12A, ZC3H12C, ZCCHC10, ZCRB1, ZFAND2A, ZFR, ZNF169, ZNF17, ZNF189, ZNF277, ZNF322, ZNF362, ZNF37A, ZNF436, ZNF473, ZNF546, ZNF566, ZNF57, ZNF584, ZNF622, ZP3, ZRANB1, ZSWIM4
Column: mmc2.xlsx-NHBE-Unnamed_6

Genes (1857): AASS, ABAT, ABCA1, ABCB10, ABCB8, ABCC1, ABCC4, ABCC9, ABHD17A, ABHD2, ABL1, ABTB2, ACAA2, ACBD5, ACBD6, ACER2, ACHE, ACO2, ACOT9, ACSL3, ACTC1, ACTN2, ACTN4, ACTR1A, ACTR3, ACVR2A, ADAM32, ADAM9, ADAMTS1, ADAMTS2, ADCK2, ADD1, ADD3, ADGRE5, ADGRG1, ADM, ADNP, ADORA2A, AEBP2, AFF1, AFF4, AFTPH, AGRN, AGTPBP1, AGTRAP, AHI1, AIMP2, AIP, AIRIM, AK3, AKAP1, AKAP12, AKNA, AKR1A1, AKT3, ALDH1A1, ALDH3A2, ALDOA, ALDOC, ALG13, ALKBH8, ALMS1, ALPK2, AMOTL2, ANGPTL8, ANKAR, ANKRD11, ANKRD17, ANKRD26, ANKRD33B, ANKRD52, ANKZF1, ANLN, ANP32E, ANTXR2, ANXA1, ANXA11, ANXA3, ANXA7, AOC3, AOX1, AP1B1, AP1G1, AP3D1, APLF, APLP2, APOE, APPBP2, AQP1, AQR, ARAP1, ARAP2, AREG, ARF4, ARFGEF2, ARG2, ARHGAP11A, ARHGAP12, ARHGAP26, ARHGAP39, ARHGAP5, ARHGEF1, ARHGEF17, ARHGEF28, ARID1A, ARID2, ARID3B, ARID4B, ARL13B, ARL14EP, ARL6IP5, ARMC8, ARPC1B, ARSD, ARSI, ARSJ, ASB2, ASB7, ASCC3, ASF1A, ASH1L, ATAD2B, ATF1, ATF2, ATF4, ATG101, ATG12, ATG2A, ATG2B, ATG3, ATG4C, ATG5, ATL2, ATOSB, ATP1B3, ATP2B1, ATP2C1, ATP5F1B, ATP5F1E, ATP5MC1, ATP5PB, ATP5PF, ATP6AP1, ATP6AP2, ATP6V0E1, ATP6V1B2, ATP6V1G1, ATP6V1H, ATP9B, ATRX, ATXN10, AURKA, AURKAIP1, AXIN2, B3GNT2, BABAM1, BACE1, BACH1, BACH2, BAG3, BANF1, BAP1, BAZ2B, BCCIP, BCL10, BCL2L1, BCL2L13, BCL9L, BCO2, BCOR, BDNF, BECN1, BEND7, BEST1, BFAR, BHLHE40, BICD1, BIRC6, BLTP1, BLTP3B, BMP2, BMPR1A, BNIP1, BNIP3, BOK, BORCS6, BRD4, BRINP1, BRIX1, BROX, BRPF3, BSG, BTAF1, BTBD10, BTBD7, BTF3L4, BTG2, BTG3, BTN2A1, BUB1, BUB1B, BUD13, BZW1, C15orf40, C21orf91, C2orf42, C2orf68, C6orf62, C8orf88, CA12, CALCB, CALCRL, CALM1, CALM3, CALU, CAMK2G, CAMSAP2, CAPN2, CAPN5, CAPZB, CASP3, CASP8, CASS4, CAST, CAT, CAV1, CAVIN1, CBX4, CBX5, CBX6, CCDC112, CCDC127, CCDC138, CCDC141, CCDC174, CCDC186, CCDC22, CCDC62, CCDC81, CCDC91, CCHCR1, CCM2, CCN1, CCN2, CCNB1, CCNB1IP1, CCNB2, CCND1, CCNG1, CCNH, CCNJ, CCNK, CCNL1, CCNT2, CCT8, CD151, CD63, CD9, CDC14A, CDC20, CDC27, CDC37L1, CDC40, CDC42EP1, CDC42EP3, CDC6, CDCA2, CDCA3, CDCA8, CDH10, CDH17, CDH2, CDH6, CDHR2, CDK14, CDK17, CDK19, CDK5R1, CDK7, CDK8, CDKL3, CDKN1A, CDKN3, CDO1, CDON, CDV3, CDYL2, CEBPZ, CELF1, CELSR3, CEMIP2, CENPC, CENPF, CENPM, CENPV, CEP112, CEP350, CEP57, CEP76, CEP85L, CEP95, CFAP20, CFAP53, CFAP65, CFLAR, CGNL1, CHAC2, CHCHD4, CHD1, CHD3, CHD7, CHD9, CHLSN, CHM, CHMP7, CHORDC1, CHPF, CHPF2, CHRDL1, CHTF18, CIART, CIB1, CIRBP, CKAP2, CKAP5, CLCN5, CLDN1, CLDN4, CLEC16A, CLK4, CMAS, CMYA5, CNIH3, CNNM2, CNOT4, CNOT9, CNPY3, CNST, CNTFR, CNTLN, COG3, COL4A1, COL5A2, COL6A2, COL7A1, COPA, COPE, COPS2, CORO1B, COX10, COX5A, COXFA4, CPE, CPEB4, CPED1, CPNE3, CPNE8, CPSF1, CREB1, CREB5, CREBRF, CREG1, CRELD2, CRIP2, CROCC, CRY1, CRYAB, CRYZ, CSDE1, CSGALNACT2, CSNK1G3, CSPG5, CSRNP1, CSRNP2, CSTA, CTCF, CTDSP1, CTDSPL, CTDSPL2, CTH, CTNNA1, CTNNB1, CTPS1, CTSA, CTSB, CTSD, CTSL, CTSS, CTTN, CUBN, CUL4A, CUL7, CUX1, CWC22, CWC25, CXCL1, CXCL10, CXCL14, CXXC5, CYB5B, CYC1, CYFIP1, CYLD, D2HGDH, DARS2, DAZAP1, DAZAP2, DBF4, DBNL, DCBLD2, DCP1A, DCP2, DCPH1, DDIT3, DDIT4, DDOST, DDR2, DDX17, DDX39A, DDX41, DDX52, DDX55, DDX60, DENND1B, DENND2B, DENND4C, DENND5B, DGKE, DGKZ, DHX36, DHX58, DIAPH1, DIDO1, DIP2C, DIPK2A, DIXDC1, DKC1, DLG4, DLG5, DLGAP3, DMTF1, DMXL2, DNAH1, DNAH6, DNAJB1, DNAJB6, DNAJC10, DNAJC2, DNAJC3, DNHD1, DNM3, DNMBP, DNTTIP2, DOCK2, DOP1B, DPH5, DPP4, DPP7, DPYSL2, DSG2, DUSP1, DUSP10, DUSP14, DUSP16, DUSP19, DUSP6, DUSP8, DYNLL1, DYRK1A, EAF2, EBP, ECD, ECT2, EDN1, EEA1, EED, EEF1A1, EEF1A2, EEF1G, EEF2, EEIG2, EEPD1, EFCAB6, EFHD2, EFNB2, EFR3A, EFTUD2, EGFR, EGLN3, EHD4, EHMT2, EIF3D, EIF3K, EIF3M, EIF4B, EIF4H, EIF5, ELF1, ELF2, ELF3, ELFN2, ELK3, ELK4, ELL2, EML3, EMSY, ENC1, ENOPH1, ENTPD4, ENY2, EP300, EPC1, EPCAM, EPDR1, EPG5, EPHA2, EPHB4, EPRS1, EPS15, EPS8, ERBB2, ERC1, ERCC6L2, ERG28, ERH, ERICH3, ERLIN1, ERN1, ERP29, ERRFI1, ESCO2, ESF1, ETFB, ETS1, ETV5, EVA1A, EXO1, EXOC3, EXOC7, EXOSC9, EXPH5, FABP3, FADS3, FAF1, FAF2, FAM120A, FAM135A, FAM13B, FAM13C, FAM149A, FAM161A, FAM168B, FAM171B, FAM184A, FAM194C, FAM234A, FASN, FAU, FBXL19, FBXL4, FBXL5, FBXO10, FBXO11, FBXO38, FBXO42, FBXO5, FBXW11, FBXW7, FDFT1, FEM1C, FGD6, FGFR1, FKBP10, FKBP4, FLCN, FLII, FLNA, FLNB, FLNC, FLRT1, FLRT3, FLT3, FNDC3A, FNIP1, FNIP2, FOS, FOXC1, FOXJ3, FOXM1, FOXN2, FOXO1, FOXO3, FRMD6, FRS2, FST, FSTL1, FTCD, FTL, FUNDC2, FURIN, FXR2, FYTTD1, G0S2, G6PD, GAA, GABPB1, GABRA2, GADD45A, GADD45B, GAK, GALNT11, GALNT12, GAN, GAREM1, GARIN4, GART, GAS1, GAS2L1, GATAD2B, GBF1, GBP1, GBX2, GCLC, GDA, GDE1, GDF15, GDNF, GDPD1, GEM, GEMIN5, GET3, GGCX, GGNBP2, GIGYF2, GLB1L3, GLS, GLUL, GNA13, GNAI2, GNB1, GNB2, GNG10, GNL2, GNL3, GOLGA2, GOLGA5, GOLIM4, GPAA1, GPATCH4, GPATCH8, GPBP1, GPC4, GPCPD1, GPNMB, GPRC5C, GPS1, GRIK2, GRK5, GRN, GSTCD, GTF2H1, GTF3C1, GTPBP2, GTPBP4, GUCY2C, H1-0, H1-1, H1-2, H1-3, H1-4, H1-5, H2AC14, H2AC19, H2AC20, H2AC21, H2AC6, H2AC7, H2AJ, H2AZ2, H2BC11, H2BC12, H2BC13, H2BC14, H2BC15, H2BC17, H2BC18, H2BC21, H2BC26, H3-5, HABP2, HACD3, HACL2, HBEGF, HCFC1, HCFC2, HDAC6, HDIP1, HDX, HEATR1, HELQ, HELZ, HERC4, HERPUD1, HES1, HIF1AN, HIVEP3, HK2, HKDC1, HLF, HM13, HMGB2, HMGCR, HMGCS1, HMOX1, HNRNPA2B1, HNRNPDL, HNRNPH2, HOMER1, HOXB9, HPS5, HSD17B10, HSP90AB1, HSPA13, HSPA1A, HSPA4, HSPA4L, HSPA5, HSPA8, HSPA9, HSPH1, HTATSF1, HUWE1, HYCC2, HYDIN, IBTK, ICAM1, ICE1, ID1, ID3, ID4, IDH2, IDS, IER2, IER3, IER5, IFI16, IFI27L2, IFI44, IFIH1, IFIT1, IFIT2, IFIT3, IFNAR1, IFNAR2, IFNGR1, IFNGR2, IFT122, IFT70A, IGDCC4, IGF2BP2, IGFBP2, IGFBP3, IGFBP6, IK, IL12A, IL18RAP, IL6, IMPACT, INF2, ING3, INO80, INO80D, INPP1, INTS1, INTS2, INTS6, INTS7, INTS8, INTU, IP6K3, IPO7, IQGAP1, IQGAP3, IQUB, IREB2, IRF1, IRF2, IRF2BP2, IRF8, ISG15, ITGA3, ITGA5, ITGA9, ITGAM, ITM2C, ITPR3, ITPRID2, JAK1, JMJD6, JMY, JPH1, JUN, KANK2, KANSL1, KANSL1L, KARS1, KBTBD2, KBTBD8, KCNG3, KCNJ8, KCNK5, KCTD10, KDM4C, KDM6A, KDM6B, KDM7A, KHDRBS1, KIAA0232, KIAA1958, KIAA2013, KIF11, KIF17, KIF20A, KIF20B, KIF23, KIF2A, KIF3C, KIF4B, KIF5B, KIFC1, KITLG, KLF11, KLF4, KLF6, KLHL14, KLHL2, KLHL24, KLHL3, KLHL5, KMT2C, KMT2E, KMT5B, KNSTRN, KPNA2, KPNA5, KPNB1, KRR1, KRT81, L3MBTL3, LAMB1, LAMB2, LAPTM4A, LARP4, LARP6, LASP1, LATS1, LAYN, LEMD3, LENG8, LEPR, LEPROT, LGALS1, LGALS3, LGALS3BP, LGMN, LGR4, LHX1, LIF, LIN54, LIPG, LIPH, LITAF, LMAN2, LMNA, LMNB1, LMTK2, LNPEP, LONRF1, LONRF3, LOX, LOXL1, LRFN4, LRGUK, LRP1, LRP3, LRP5, LRP6, LRPAP1, LRRC39, LRRC59, LRRC8B, LRRC8C, LRRFIP2, LRRK2, LSM7, LSS, LTA4H, LTBP3, LTBP4, LUC7L2, LURAP1L, LYST, LZTS3, M6PR, MACO1, MACROH2A1, MAD1L1, MAD2L2, MAEA, MAFF, MAGED1, MAGED2, MAGEE1, MAGEF1, MAN1A2, MAP3K13, MAP3K4, MAP3K8, MAP4, MAP7, MAPKAP1, MARCHF3, MARCHF6, MARCHF7, MAST1, MAST4, MBD5, MBIP, MCL1, MCM3, MCM5, MCRIP1, MCRS1, MCUB, MCUR1, MDH1, MDH2, ME2, MED12, MED13, MED13L, MED23, MEF2A, MEGF8, MEIS3, MEN1, METTL21A, METTL23, METTL9, MFSD12, MFSD2A, MGA, MGAM, MGAT4B, MGAT5, MIDEAS, MIER1, MINDY3, MINK1, MITF, MKI67, MKNK2, MKRN1, MLEC, MLF2, MLLT10, MMD, MMP1, MMP10, MNAT1, MOB3C, MORC3, MORF4L2, MOSMO, MPDU1, MPHOSPH10, MPZL1, MRC1, MRPL37, MRPL51, MRPL58, MRPS12, MSC, MSMO1, MSN, MTCH1, MTHFD2L, MTMR3, MTPAP, MTRFR, MTUS1, MVD, MVP, MXD1, MYADM, MYC, MYCBP2, MYCL, MYH15, MYH9, MYL12B, MYLK, MYNN, MYO1B, MYO1E, MYOM1, MYSM1, NAA10, NAA15, NABP1, NACC2, NAMPT, NARF, NAT10, NAV2, NBAS, NBEAL1, NBL1, NBN, NCAPD2, NCAPH2, NCF2, NCKAP1, NCKAP5, NCKAP5L, NCOA4, NCOA6, NDC1, NDUFA9, NDUFAF4, NDUFB3, NDUFS2, NDUFS8, NEDD1, NEDD4, NEDD9, NEFL, NEFM, NEK11, NEK2, NETO1, NEURL3, NF1, NF2, NFAT5, NFATC1, NFE2L3, NFIL3, NFKB1, NFKB2, NFKBIA, NFKBIZ, NFX1, NHLRC2, NHSL3, NIP7, NIPBL, NMD3, NME4, NOAZFP, NOC2L, NOC3L, NOCT, NOD1, NOL10, NOL11, NOLC1, NOP53, NOTCH1, NPC2, NPDC1, NPEPL1, NPNT, NPPB, NPR2, NPR3, NPTX1, NPY1R, NR1D1, NR1D2, NR1H2, NR3C1, NR4A1, NR4A2, NR4A3, NRDE2, NRIP1, NSD3, NT5C, NTS, NUCKS1, NUF2, NUFIP1, NUMA1, NUP153, NUP43, NUP54, NUP58, NUP88, NUP98, NUTF2, NVL, OAS3, OASL, OAT, OBI1, OBSL1, OCIAD1, ODF2, OGDHL, OGT, ORC5, OS9, OSER1, OSGIN2, OSMR, OTUD1, OTUD4, P3H2, P4HA1, PABPC4, PAK1IP1, PALM2AKAP2, PANK3, PAPOLA, PAPOLG, PAPSS2, PAQR4, PARD3, PARD3B, PARD6B, PARP4, PAX6, PBK, PBXIP1, PCDH10, PCF11, PCNA, PCNX1, PCNX3, PCSK7, PDHX, PDIA3, PDIA4, PDZD4, PDZD8, PELI1, PENK, PER1, PER2, PER3, PERP, PFDN2, PFDN4, PFKL, PFKP, PFN1, PGAP6, PGBD2, PGM5, PGRMC1, PGRMC2, PHC2, PHF19, PHF20L1, PHGDH, PHIP, PHKG1, PHLPP2, PHTF2, PICALM, PIEZO1, PIGW, PIK3R1, PIKFYVE, PIM3, PINK1, PITPNM1, PKDCC, PKN2, PLAAT4, PLCB4, PLCD3, PLCE1, PLEKHA1, PLEKHG4, PLEKHH2, PLIN2, PLK2, PLK3, PLK4, PLOD2, PLOD3, PLS1, PLXNB2, PMEPA1, PMS1, PNP, PNPLA6, POGLUT2, POGZ, POLD2, POLG, POLR1E, POLR1F, POLR1G, POLR2B, POLR2E, POLR2L, POMGNT1, POMP, PPARG, PPARGC1A, PPAT, PPIA, PPIL4, PPL, PPM1D, PPM1F, PPM1G, PPP1CA, PPP1CB, PPP1R10, PPP1R18, PPP1R3C, PPP1R9B, PPP2R1A, PPP2R2A, PPP4C, PPP4R3A, PPP6C, PPP6R3, PPRC1, PRC1, PRDM5, PRDX1, PRICKLE2, PRIM2, PRKACB, PRKAR1A, PRKCSH, PRKD2, PRKD3, PRMT5, PRPF18, PRPF31, PRPF39, PRR11, PRRC2B, PRSS12, PRSS23, PSAP, PSMA4, PSMA7, PSMB2, PSMB3, PSMB4, PSMB5, PSMD2, PSMD3, PSME4, PSMG3, PTBP2, PTBP3, PTCD3, PTCH1, PTGS2, PTH1R, PTK7, PTPN4, PTPRM, PTPRN, PTX3, PUM1, PUM2, PXDC1, PXYLP1, QRSL1, QSER1, R3HDM4, RAB11FIP2, RAB1B, RAB31, RAB3GAP1, RAB3GAP2, RAB3IP, RAB5C, RABEP1, RABGAP1, RABGGTB, RACK1, RAD17, RAD21, RAD51C, RAD54B, RADX, RALBP1, RALGAPA1, RALY, RANGAP1, RAP2B, RAPH1, RARA, RASA3, RASD1, RASGEF1C, RASSF1, RASSF3, RASSF8, RB1CC1, RBBP5, RBBP6, RBBP8, RBM12B, RBM3, RBM33, RBM42, RBM47, RBM5, RBMS2, RCAN1, RDH10, RDH11, REL, RELB, RERE, REST, REV1, REV3L, RFX3, RGMB, RHBDD1, RHNO1, RHOB, RHOG, RIC1, RIF1, RIGI, RIMOC1, RIOK3, RIPK1, RIPK2, RIPK4, RLF, RMP64, RND1, RND2, RND3, RNF111, RNF128, RNF138, RNF19A, RNF213, RNF216, RNGTT, RNH1, RNPEPL1, RO60, ROPN1L, ROR2, RPAIN, RPL10A, RPL8, RPLP1, RPLP2, RPS11, RPS14, RPS2, RPS23, RPS27A, RPS3A, RPS6KA4, RPS6KB2, RPS6KC1, RPS7, RRAS2, RRBP1, RRM1, RRN3, RRP12, RRP15, RSBN1, RSF1, RSRC1, RTL1, RUNX1, RUSC2, RWDD1, RYBP, RYR1, S100A2, S100A6, SACS, SAMD4A, SAMTOR, SASS6, SAT1, SATB2, SBF1, SCAF4, SCAF8, SCARB1, SCARB2, SCD, SCFD1, SCG5, SCIN, SCN2B, SCYL1, SCYL3, SDC1, SDC4, SDCCAG8, SDE2, SEC11C, SEC22A, SEC23B, SEC24C, SEC61G, SEMA3C, SEMA4C, SEPTIN2, SERPINA1, SERPINE1, SESN2, SETD2, SETD3, SETD5, SETX, SF3B2, SFMBT1, SFSWAP, SGK1, SGMS1, SGSM2, SH2B3, SH3BP4, SH3BP5, SH3D19, SH3GLB2, SH3RF1, SHC1, SHOC2, SIAH2, SIK3, SIN3A, SIRAL1, SIRAL2, SIVA1, SKIL, SKP1, SLC12A4, SLC16A1, SLC16A3, SLC18A3, SLC1A1, SLC1A3, SLC1A4, SLC25A11, SLC25A12, SLC25A25, SLC25A3, SLC25A37, SLC25A39, SLC26A7, SLC30A1, SLC33A1, SLC35E2B, SLC35F2, SLC35G2, SLC38A1, SLC38A10, SLC38A2, SLC39A1, SLC39A10, SLC39A3, SLC43A3, SLC4A2, SLC5A11, SLC6A12, SLC6A13, SLC6A15, SLC6A6, SLC6A8, SLC6A9, SLC71A2, SLC7A11, SLCO2A1, SLCO5A1, SLF2, SLFN5, SMAD7, SMAP1, SMARCC2, SMARCD2, SMC4, SMCHD1, SMNDC1, SMO, SMS, SMURF1, SNAI1, SND1, SNRK, SNRNP200, SNRPD2, SNX16, SNX25, SNX27, SOCS3, SOD2, SORBS3, SOX9, SPAG1, SPAG5, SPARC, SPATA20, SPCS1, SPECC1, SPEN, SPIDR, SPNS2, SPP1, SPPL2A, SPRY2, SPSB1, SPTLC3, SQLE, SQSTM1, SREBF2, SRFBP1, SRI, SRPRB, SRSF10, SSNA1, ST3GAL1, ST3GAL4, ST6GALNAC2, STAC, STAG1, STARD10, STARD7, STAT1, STAT6, STAU1, STBD1, STC2, STK17B, STK3, STK32A, STK39, STMN1, STRADB, STRAP, STRN3, STX3, STXBP3, SULF2, SUMO2, SUN1, SUN2, SUPT5H, SUPV3L1, SURF4, SUV39H2, SUZ12, SVIP, SYAP1, SYNE1, SYNE2, SYNM, SYT10, SYTL3, TAB2, TACC3, TADA3, TAF15, TAF1D, TAF3, TAGLN2, TALDO1, TANK, TAPBPL, TARS1, TASP1, TBC1D1, TBC1D22B, TBC1D9, TBC1D9B, TBCCD1, TBCEL, TBL3, TBX19, TCAF1, TCEA1, TCF12, TCIRG1, TDG, TEC, TECPR2, TENT5C, TERF1, TES, TESK2, TET2, TET3, TEX261, TGDS, TGIF2, THAP1, THAP2, THAP8, THBS1, THEM4, THRAP3, TIAL1, TICAM1, TIMP2, TIPARP, TKT, TLK2, TLN1, TM4SF1, TM6SF1, TM7SF3, TMA16, TMBIM4, TMBIM6, TMED10, TMEM109, TMEM131, TMEM150B, TMEM225B, TMEM236, TMEM54, TMEM59, TMEM94, TMLHE, TNFAIP3, TNFAIP6, TNFRSF10A, TNFRSF10B, TNFRSF1A, TNFRSF21, TNFSF13B, TNFSF4, TNKS, TNN, TNNI3, TNRC18, TNS1, TNS3, TOGARAM1, TOM1, TOMM70, TOP2A, TOP2B, TP53, TP53INP1, TPBG, TPGS2, TPI1, TPM3, TPRG1L, TPST1, TPX2, TRA2A, TRA2B, TRABD2B, TRAF1, TRAF3, TRAF4, TRAK2, TRAP1, TRAPPC13, TRAPPC8, TRIB3, TRIM28, TRIM36, TRIM39, TRIO, TRIP10, TRIP12, TRIP4, TRIP6, TRMT6, TRNT1, TROAP, TRPC1, TRPS1, TSC1, TSC2, TSC22D2, TSPAN17, TSPAN9, TSTD2, TTC17, TTC27, TTC4, TTC6, TTYH2, TTYH3, TUBA1A, TUBA1B, TUBA4A, TUBB, TUBB4B, TUBB6, TUBE1, TUFT1, TUT4, TXLNA, TXNIP, TYW5, UAP1, UBA5, UBAP1, UBASH3B, UBE2H, UBE3A, UBE3B, UBE4A, UBL5, UBR4, UCHL1, UGDH, UIMC1, ULK1, ULK2, UMPS, UNC119B, UNC45A, UPF1, UPK1B, UQCRB, URB2, USP15, USP24, USP36, USP37, USP47, USP49, USP53, UTP14A, UTP15, UTP20, UTP23, UTP25, UTP6, UTRN, UVRAG, VCAM1, VCAN, VCL, VCP, VEGFC, VEZF1, VGF, VIM, VLDLR, VPS13B, VPS13C, VPS35, VPS37B, VPS39, VPS41, VPS52, VPS54, VTI1B, VWF, VXN, WAC, WASF1, WASHC5, WBP4, WDR13, WDR3, WDR45B, WDR6, WDR74, WDR75, WDR91, WHRN, WIPI2, WNT5A, XAB2, XRCC2, XRCC4, XRCC6, XRN1, XRN2, YPEL4, YTHDC1, YTHDF1, YWHAH, ZBED4, ZBED8L, ZBTB10, ZBTB11, ZBTB2, ZBTB20, ZBTB34, ZBTB35, ZBTB38, ZBTB40, ZBTB46, ZC3H12C, ZC3H15, ZFAND1, ZFAND5, ZFC3H1, ZFHX3, ZFHX4, ZFP36, ZFY, ZFYVE1, ZFYVE26, ZHX3, ZMIZ1, ZMYM2, ZMYM3, ZMYM4, ZNF121, ZNF143, ZNF200, ZNF207, ZNF217, ZNF236, ZNF267, ZNF292, ZNF3, ZNF365, ZNF385B, ZNF395, ZNF410, ZNF415, ZNF423, ZNF451, ZNF471, ZNF473, ZNF512B, ZNF516, ZNF576, ZNF608, ZNF622, ZNF638, ZNF644, ZNF654, ZNF655, ZNF8, ZNF800, ZNF821, ZNF827, ZNHIT1, ZRANB1, ZSCAN25, ZZZ3
Column: mmc2.xlsx-Vero_48h-Unnamed_6

Paper: PMC9877318 (part 1 of 2)
